Gene lists read by software from the paper's tables and supplementary files (Rummagene). Names were converted to human gene symbols, whatever the organism studied; row order is not kept.

Genes (9): IFNA10, IFNA13, IFNA16, IFNA17, IFNA2, IFNA21, IFNA4, IFNB1, IFNW1
Column: pone.0048835.s002.docx-0-Rank_1_iCNV-a_p_value_9_10-8
Caption: the EASE [16] Gene Ontology enrichment program for 5 sets implicated in immune processes (**Table S2**)  Immune function gene sets from the copy number variation (CNV) regions of autistic individuals.(DOCX)  Click here for additional data file

Genes (14): IFNA10, IFNA13, IFNA14, IFNA16, IFNA17, IFNA2, IFNA21, IFNA4, IFNA5, IFNA6, IFNA8, IFNB1, IFNW1, IL11
Column: pone.0048835.s002.docx-0-Rank_2_iCNV-b_p_value_8_10-6

Genes (9): CCL11, CCL8, IFNA10, IFNA17, IFNA21, IFNA4, IFNA6, IFNB1, IFNW1
Column: pone.0048835.s002.docx-0-Rank_10_iCNV-c_p_value_4_10-4

Genes (9): IFNA10, IFNA17, IFNA21, IFNA4, IFNB1, IFNW1, MX1, MX2, RNF4
Column: pone.0048835.s002.docx-0-Rank_17_iCNV-d_p_value_2_10-3

Genes (15): BMP15, CCL1, CCL11, CCL13, CCL2, CCL7, CCL8, FAM3C, IFNA10, IFNA13, IFNA14, IFNA16, IFNA17, IFNA2, IFNA21
Column: pone.0048835.s002.docx-0-Rank_19_iCNV-e_p_value_3_10-3

Paper: PMC3514226
